Paper: PMC10783940
Source: Rummagene, which extracts columns of genes from supplementary tables. Genes are given as human symbols even where the study used another organism, and not in the table's order.

Column: ijo-64-02-05606.nxml--Protein
Caption: the primary and the secondary antibodies used in the present study are shown in **Table I**  Proteins detected by western blot and antibodies usedFABP5PPARγp-PPARγVEGFARGRPRCAV1NR1H4EGR3CRIP2FOSBβ-Actin
Genes (9): NR1H4, FABP5, CAV1, VEGFA, GRPR, AR, EGR3, CRIP2, FOSB
